Paper: PMC11192745 (part 2 of 2)
Gene lists read by software from the paper's tables and supplementary files (Rummagene). Names were converted to human gene symbols, whatever the organism studied; row order is not kept.

Column: 41419_2024_6840_MOESM5_ESM.xlsx-Sheet1-Table_S4_Signature_genes_used_to_define_functional_status
Genes (36): ARL4C, BIN2, C1orf162, C1orf21, CCND3, CD300A, CST7, CTSW, CX3CR1, EFHD2, EMP3, FCGR3A, FCRL6, FGFBP2, FGR, GNLY, GZMA, GZMB, IFNG, KLRD1, KLRF1, KLRG1, KLRK1, NKG7, PLAC8, PLEK, PRF1, RIPOR2, S1PR1, S1PR5, SAMD3, SORL1, SPON2, STK38, TGFBR3, TYROBP

Column: 41419_2024_6840_MOESM5_ESM.xlsx-Sheet1-Unnamed_1
Genes (55): ANXA5, ATP6V1C2, BST2, CCL3, CCND2, CD27, CD6, CD63, CDK2AP2, CKS2, COTL1, COX5A, CTLA4, DUSP4, ENTPD1, FASLG, FKBP1A, GALM, GZMB, HAVCR2, HLA-DRA, HLA-DRB5, HMGN1, IDH2, IFNG, ISG15, ITM2A, KRT81, LAYN, NDFIP2, PARK7, PDCD1, PRDX3, PSMB3, PSMD4, PSMD8, PTTG1, RAB27A, RANBP1, RGS1, SAMSN1, SARDH, SIRPG, SLAMF6, SNAP47, STMN1, TIGIT, TNFRSF18, TNFRSF1B, TNFRSF9, TNIP3, TOX, TPI1, UBE2L6, VCAM1

Column: 41419_2024_6840_MOESM5_ESM.xlsx-Sheet1-Unnamed_2
Genes (13): CD4, CD8A, CTLA4, CXCL10, CXCL9, EOMES, FOXP3, GZMA, GZMB, ICOS, IFNG, PRF1, TNF

Column: 41419_2024_6840_MOESM5_ESM.xlsx-Sheet1-Unnamed_3
Genes (7): CD36, FABP4, FABP5, LIPA, MERTK, MSR1, NPC1

Column: 41419_2024_6840_MOESM5_ESM.xlsx-Sheet1-Unnamed_4
Genes (6): CDC42, EPHA2, MET, PROS1, RHOA, TYRO3

Column: 41419_2024_6840_MOESM5_ESM.xlsx-Sheet1-Unnamed_5
Genes (11): AKT2, CAPN1, CAPN2, CTSV, DAB2IP, FAS, ITPR3, JUN, MAPK10, PARP2, PTPN13

Column: 41419_2024_6840_MOESM5_ESM.xlsx-Sheet1-Unnamed_6
Genes (12): AIM2, CASP1, DUSP1, IL1R2, MAP2K3, MAP3K8, NLRC4, NLRP1, NLRP12, NLRP6, NLRP7, PYCARD

Column: 41419_2024_6840_MOESM5_ESM.xlsx-Sheet1-Unnamed_7
Genes (16): CCL5, CCR7, CXCL10, CXCL8, CXCL9, FCGR1A, HLA-DRA, IL12A, IL12B, IL1A, IL1B, IL23A, IL6, IRF1, IRF5, TNF

Column: 41419_2024_6840_MOESM5_ESM.xlsx-Sheet1-Unnamed_8
Genes (22): CCL17, CCL18, CCL22, CCL4, CD163, FN1, IL10, IL4R, IL7R, IRF4, MARCO, MMP19, MMP7, MMP9, MRC1, MSR1, STAB1, TGFB1, TGFB2, TGFB3, TGM2, VEGFA

Column: 41419_2024_6840_MOESM5_ESM.xlsx-Sheet1-Unnamed_9
Genes (52): ARG2, BHLHE40, CD74, CD93, CIB1, CIITA, CREM, CYBB, CYRIA, CYTH1, DOK3, DSE, EMB, FGR, FOSL2, FPR3, FXYD5, GPR132, GPR65, HLA-DMB, HLA-DQA1, HLA-DRB5, IFITM2, IL10, IL1RN, IQGAP1, ITGA4, KYNU, LYZ, METRNL, MS4A6A, MS4A7, MXD1, NFIL3, PDE4B, PIM1, PLAC8, PLBD1, PLTP, PTPN7, S100A11, SAMHD1, SH3BGRL, SLC66A3, SPINT2, SYNGR2, TGFBI, THBD, TMEM123, TNFSF13, TREM1, VOPP1

Column: 41419_2024_6840_MOESM5_ESM.xlsx-Sheet1-Unnamed_10
Genes (19): ADORA3, ADRB2, BHLHE41, BIN1, CCL4, CX3CR1, GPR34, KLF2, NAV3, OLFML3, P2RY12, RHOB, SALL1, SIGLEC8, SLC1A3, SPARC, SPRY1, TAL1, TMEM119

Column: 41419_2024_6840_MOESM5_ESM.xlsx-Sheet1-Unnamed_11
Genes (18): CCL5, CD207, CLEC9A, CXCL9, DYRK4, ENG, ENHO, ENPP4, FAM20A, FAM89A, FFAR4, FGG, MMP2, MYCL, PLBD1, SLAMF7, SLC1A3, VCAM1

Column: 41419_2024_6840_MOESM5_ESM.xlsx-Sheet1-Unnamed_12
Genes (95): ABI3BP, ANLN, ARC, ARHGAP18, ASF1B, ASPM, C1R, C9, CCDC136, CCN1, CCNE1, CD302, CDH18, CEP128, CNNM1, CNTN6, COL12A1, COL19A1, COL23A1, COL6A6, CPAP, CPVL, CRISP2, CSPG4, CXCL6, CYRIA, DIRAS2, DLK2, DRD1, ETFBKMT, FHL1, FJX1, FST, GALNT4, GLIPR1L2, HFM1, HSD17B2, IGFBP6, ITGA10, JAM2, KCNE2, KDM8, KRT15, KRTAP3-1, LAMB3, LY75, MICA, MMP19, MS4A7, MT1G, NEFL, NPPC, NR4A1, NT5DC3, OLFM1, OPRK1, PCK1, PCLAF, PDLIM3, PEAR1, PILRA, PIWIL1, PLEK, PNOC, PTER, RERG, RSPH4A, SCN2B, SCRG1, SERPINE2, SLC25A18, SLC27A6, SLC35G1, SLC47A1, SLC6A9, SLC7A2, SPSB4, SPTBN4, SRPX, STRC, SULT1E1, TAGLN, TCP10L, THSD7B, TMCC3, TMEM221, TMPRSS11D, TNFRSF12A, TSLP, TVP23A, UPK3B, VSTM2B, WIF1, ZNF808, ZNF841

Column: 41419_2024_6840_MOESM5_ESM.xlsx-Sheet1-Unnamed_13
Genes (13): ANXA1, CXCL2, ELF3, FAM3D, HLA-DRA, HLA-DRB1, MUC20, PIGR, PSCA, SAT1, SCGB3A1, SPRR2A, SPRR3

Column: 41419_2024_6840_MOESM5_ESM.xlsx-Sheet1-Unnamed_14
Genes (12): CCN1, CLDN4, CXCL14, CXCL8, ELF3, ETS2, HES1, HSPA6, ID1, KLF6, TNFAIP3, ZFAND2A

Column: 41419_2024_6840_MOESM5_ESM.xlsx-Sheet1-Unnamed_15
Genes (13): BCAM, CXCL10, CXCL3, DST, HLA-DQA1, IGFBP2, IGFBP6, IL32, ISG15, LAMC2, MIA, MT2A, UBD

Column: 41419_2024_6840_MOESM5_ESM.xlsx-Sheet1-Unnamed_16
Genes (13): ARL6IP1, CCNA2, CDCA3, CDK1, H4C3, KPNA2, MAD2L1, MCM7, MKI67, NUSAP1, PCLAF, PLK1, UBE2T

Column: 41419_2024_6840_MOESM5_ESM.xlsx-Sheet1-Unnamed_17
Genes (13): CRABP2, GPR15LG, KRT14, KRT6C, KRTDAP, LGALS7, PI3, RHCG, S100A10, SERPINB1, SERPINB3, SPRR1A, SPRR2E

Column: 41419_2024_6840_MOESM5_ESM.xlsx-Sheet1-Unnamed_18
Genes (12): KRT15, LAMC2, LY6D, MAFB, NCOA7, NDRG1, NFKBIZ, PHLDA1, PLAUR, S100A9, SLC2A1, TACSTD2

Column: 41419_2024_6840_MOESM5_ESM.xlsx-Sheet1-Unnamed_19
Genes (13): AMTN, CCL2, CCN1, COL3A1, DCN, EMP3, FN1, KRT14, MMP1, MMP10, MYLK, TMSB4X, TPM2

Column: 41419_2024_6840_MOESM5_ESM.xlsx-Sheet1-Unnamed_20
Genes (13): ADH7, ADM, ALDH1A1, BNIP3, CD9, COXFA4L2, DDIT4, DST, GSTM2, IGFBP2, IGFBP5, KRT13, NTS

Column: 41419_2024_6840_MOESM5_ESM.xlsx-Sheet1-Unnamed_21
Genes (8): CDH13, ITGA5, LAMB3, LAMC2, P4HA2, PDPN, SERPINE1, TGFBI

Column: 41419_2024_6840_MOESM5_ESM.xlsx-Sheet1-Unnamed_22
Genes (21): ANAPC1, ANAPC10, ANAPC4, ANAPC5, ANAPC7, CCNA2, CDC16, CDC27, CDK2, CDK4, CDKN1A, CDKN2A, CDKN2B, CXCL8, IGFBP7, IL1A, IL6, NFKB1, RELA, RPS6KA2, RPS6KA3

Column: 41419_2024_6840_MOESM6_ESM.xlsx-Sheet1-Table_S5_Antibody_list
Genes (11): CD163, CD8A, CDKN2A, GPNMB, GRM8, LYVE1, PROM1, RHCG, RORA, S100A4, TOX
